Paper: PMC11161746 (part 4 of 4)
Gene lists read by software from the paper's tables and supplementary files (Rummagene). Names were converted to human gene symbols, whatever the organism studied; row order is not kept.

Column: pnas.2315363121.sd06.xlsx-353_peaks-Gene_Name
Genes (275): FYN HLA-DMB MAB21L3 INTS2 COX6C BMP1 ACTN1 PIGV KLRG1 NIFK BPHL PSMB3 TRPV2 TMC8 WBP1L DENND2D RASSF2 CDK13 FABP5 PRRC2B IRAK2 PRR5L JAK1 CYB561 PHLDB1 SERINC5 TNF RPRD2 VIT BCL6 MIX23 TMBIM1 GNL3L ZMPSTE24 TRIO SREBF1 RD3 RNF38 TIMM8B TOR3A SUN5 DAB1 EDEM1 CD68 LONP1 HIVEP2 CBY3 NECTIN3 BACH2 CCND3 CEP41 DNAJB12 LRRC8D RAB36 TBX21 PKN1 KIAA0040 PPP1R15B PRSS2 OPA3 GRAMD4 RASAL3 HIVEP3 CROCC RSAD2 STH ABLIM1 TAB2 CCR6 ARHGEF37 TBC1D7 LYN HMBOX1 PLAT EXOC6 ARK2N SMAD7 GGT1 PRR15L STK10 SYNE1 VDR TBC1D10A TRIM21 MYC RUNX1 RUNX3 ADCY7 STPG4 PLK2 CHST2 KNL1 DLG5 DNAJC5B CCNY CIB4 NCK2 TMEM131L RHOU MRPS35 MCFD2 SETMAR PURA CYB5D1 DCHS1 ODF1 SLC6A18 CAMK1D IFNG PLCB2 GZMB HADH MAPRE2 ACVR1 CCR7 PLA2G1B MYOF NDRG1 AP3M2 NT5M SEC61A2 CBR4 PTPN13 POU2F2 SMURF1 SRL LTB ANKZF1 WDR20 RPS12 HMOX2 STK4 NELFE S100A2 MAP4K4 IL2RA DHRS12 CD33 METTL4 BUD31 FSCN1 LIX1 RPLP1 VPS35L ISG20 IL4R ALS2 ID3 CTBS BMF GOSR1 AKR1A1 GLRX EFCAB7 PTK2 BATF RRM2 SHISAL2A STK24 TSPYL4 ITPKB MEF2A ARID1B RECK SPRED2 DDX47 LRIG1 MXD4 IFT56 GCC1 SCCPDH PLEKHG1 THAP12 ZFP36L1 NT5DC3 SULF2 LDHA GORAB LMAN2 SSH2 PEAK3 GPR161 JAML POLR1E DUSP6 DNAJC18 PIK3IP1 NAT10 HRH2 SERPINE1 PYM1 PHF21A PCYT1A STAT5A ACOT7 SGIP1 UPP2 TXLNB ANXA2 CHMP2B PMPCA SRGN EPOP NAGK CLN5 TMEM88 NFATC2 TBCCD1 RAB4B NNMT LEF1 SIAH3 TGFBR2 TRNT1 MMADHC PTGFRN IL10RA ARHGDIB MSL1 LYSMD2 AKAP13 CNFN ATP7A DSE ITM2C SEPTIN9 RRP36 INPP4A DLG3 ARHGAP25 ACP5 MAPKAP1 RAPSN ZDHHC7 CRYBG1 PSMA4 ZNF460 OCIAD2 TNIK SLC9A1 CEP85L LOC730098 CCR4 FOXJ1 WDR33 VPS39 DHCR24 MCUB FOSB GALNT6 GTF2H4 TNFRSF14 PSTPIP1 HDAC7 PPP1CC FOXN3 LFNG ITGB6 ANKRD30BL SUSD1 GDI2 XCR1 SELENOF LCP2 MAP1A SLA IL19 SGF29 DLG2 MRPL11 BAG6 BPGM ABR IQCN SLC39A10
